Gene lists read by software from the paper's tables and supplementary files (Rummagene). Names were converted to human gene symbols, whatever the organism studied; row order is not kept.

Genes (53): ADTRP ANKRD55 AOAH ARHGAP18 ARMC5 B3GNT7 BACH2 BNC2 CCR7 CD4 CD40LG CD8A CD8B CD8B2 CELA1 CMC1 CNR2 CST7 CXCR6 CYSLTR1 FHIT FUBP3 FYN GZMK HPCAL4 IL7R ITGAD KLRC1 KLRC2 KLRC3 KLRC4 KLRD1 KLRK1 MAL PECAM1 RGS1 RPL13 RPL34 SERINC5 SGCD SH2D1B SPRY2 ST6GALNAC1 STYK1 TBC1D4 TCEAL9 TNFRSF4 TSHZ2 TTC24 VCAM1 XCL2 YBX3 ZNF516
Column: mmc2.xlsx-B_CD4_TEMRA_vs_CD8_TEMRA-original; mmc2.xlsx-B_CD4_TEMRA_vs_CD8_TEMRA-ensembl_gene_id
Caption: of these genes were robustly regulated across brain CD69+ T cells (Figure 2B and **Data S1**)  Data S1. DE gene analysis for CD8+ and CD4+ T cells from WM, GM, and paired peripheral blood of n = 11 brain donors, related to Figure 2B

Genes (55): ADTRP ANKRD55 AOAH ARHGAP18 ARMC5 B3GNT7 BACH2 BNC2 CCR7 CD4 CD40LG CD8A CD8B CD8B2 CELA1 CMC1 CNR2 CST7 CXCR6 CYSLTR1 FHIT FUBP3 FYN GZMK HPCAL4 IL7R ITGAD KLRC1 KLRC2 KLRC3 KLRC4 KLRC4-KLRK1 KLRD1 KLRK1 MAL PAK6 PECAM1 RGS1 RPL13 RPL34 SERINC5 SGCD SH2D1B SPRY2 ST6GALNAC1 STYK1 TBC1D4 TCEAL9 TNFRSF4 TSHZ2 TTC24 VCAM1 XCL2 YBX3 ZNF516
Column: mmc2.xlsx-B_CD4_TEMRA_vs_CD8_TEMRA-hgnc_symbol

Genes (1643): AAGAB ABCA2 ABCB7 ABCC2 ABCG8 ABHD15 ABHD2 ABITRAM ABRAXAS2 ABT1 ACAA2 ACACB ACAD8 ACAT1 ACBD4 ACBD6 ACCS ACD ACER1 ACER2 ACLY ACOT9 ACTR6 ACTRT3 ADAD1 ADAM17 ADAMTS6 ADAP2 ADARB1 ADAT1 ADD1 ADGRG7 ADH6 ADIPOR1 ADM5 ADRM1 ADSS2 ADTRP AEN AFF1 AFG3L2 AGFG1 AGL AHCYL1 AIRIM AKAP11 AKAP17A AKTIP ALDH3A2 ALDH6A1 ALDH9A1 ALG11 ALG12 ALKBH4 AMIGO2 AMMECR1 AMPH ANGPTL4 ANKRD17 ANKRD24 ANKRD27 ANKRD6 ANKS3 ANKS6 ANP32B ANTXR2 AP3M2 AP3S1 AP4E1 AP5B1 APBA2 APBA3 APEH APLP2 APOBEC3D APOL1 APOL6 AQR ARF3 ARF4 ARFGAP1 ARFIP2 ARFRP1 ARHGDIA ARHGEF19 ARHGEF2 ARHGEF7 ARID5A ARL3 ARL4A ARMC7 ARMCX1 ARMCX3 ARNT ARRDC4 ARSA ARSK ASB1 ASB14 ASCC2 ASL ASPH ASXL1 ASXL2 ATAD1 ATAD2 ATAD2B ATG4C ATG4D ATN1 ATP13A3 ATP1A2 ATP5PB ATP6AP1 ATP6V0B ATP6V0E2 ATP6V1B2 ATP6V1E1 ATP6V1E2 ATP6V1H ATPAF2 ATR ATXN3 AUH B3GAT2 B3GNT7 B4GALT3 B4GALT5 B4GAT1 BABAM1 BACH1 BAD BAG1 BAG3 BAHD1 BAP1 BARD1 BAZ2A BBLN BBS4 BCL2L12 BCL7B BCO2 BCR BET1L BEX4 BICDL1 BICRAL BLMH BLTP1 BLTP3B BMP8A BNIP2 BNIP3 BORCS8 BRAF BRMS1 BRWD3 BSDC1 BTN2A1 BUB1 BUD23 BZW2 C10orf88 C11orf24 C11orf71 C12orf76 C15orf40 C18orf21 C19orf18 C19orf25 C1GALT1 C1QC C1orf162 C1orf52 C2orf42 C2orf92 C3orf49 C5orf15 C5orf24 C8orf88 C9orf85 CA13 CACNB1 CACUL1 CAD CALCOCO1 CALHM2 CALM3 CALU CAND1 CANT1 CAPG CAPN8 CAPNS1 CAPRIN2 CAPZA2 CARD19 CARHSP1 CARNMT1 CASP7 CAT CBFA2T2 CBFB CCDC112 CCDC124 CCDC144A CCDC22 CCDC30 CCDC47 CCDC69 CCDC85B CCDC86 CCNC CCNQ CCR5 CCS CCT5 CCT6B CD151 CD244 CD247 CD300A CD47 CD5 CD59 CDC37L1 CDC40 CDC42 CDC42EP3 CDC7 CDHR3 CDK19 CDK5R1 CDK7 CDNF CDS1 CEACAM19 CEBPD CELF1 CENPE CEP120 CEP126 CEP152 CEP192 CEP290 CEP68 CEP70 CEP89 CFAP20 CFAP36 CFAP53 CFAP68 CFH CGAS CGGBP1 CHAC2 CHCHD1 CHCHD3 CHCHD4 CHCHD5 CHD6 CHIC1 CHLSN CHMP4B CIART CIC CIMAP1B CLCN2 CLCN7 CLDN15 CLIP2 CLIP4 CLK3 CLOCK CLTC CMSS1 CMTM3 CNOT1 CNOT4 CNOT6 CNPY4 CNTF COA3 COA8 COG2 COL5A1 COL6A2 COPB2 COPS3 COPS7B COQ6 COQ9 CORO1C COX7A2L COXFA4L3 CPSF2 CPSF6 CRIM1 CROT CRTAM CRYGN CSDE1 CSGALNACT2 CSK CSKMT CSNK1A1 CSNK1D CSNK1G2 CSNK2A1 CSNK2A3 CSPP1 CSTF1 CSTF2 CTPS1 CTSA CTSB CTSD CTU2 CUL2 CUL4B CWF19L1 CXCR1 CXCR6 CXorf38 CXorf58 CYB561D2 CYB5A CYB5B CYB5R1 CYB5R3 CYBC1 CYP2E1 CYREN CYSTM1 CYTH2 DAP3 DAPP1 DCAF10 DCAF16 DCAF7 DCAKD DCLRE1C DCP1A DCTN4 DCUN1D1 DCUN1D4 DCUN1D5 DDX10 DDX19B DDX20 DDX52 DDX59 DEAF1 DEF8 DEGS1 DENND2C DENND5A DENND6A DESI2 DFFB DHCR7 DHDH DHPS DHRS7B DHRSX DHX30 DHX35 DIAPH1 DICER1 DIDO1 DISC1 DMAC1 DMAC2L DMXL1 DNAH6 DNAJB11 DNAJB2 DNAJC16 DNAJC21 DNAJC24 DNAJC4 DNASE2 DNM1L DNPEP DNTTIP1 DOC2A DOCK9 DPH1 DPH3 DPH5 DPH7 DPP4 DPP9 DR1 DSC2 DTHD1 DTX3 DTX3L DVL3 DYM DYRK2 DZIP1 E2F6 EBLN2 ECI2 EDEM3 EEIG1 EFCAB10 EFCAB13 EFL1 EHD1 EHD3 EIF2B1 EIF2B4 EIF2S1 EIF3E EIF3J EIF4H EIF6 ELAVL1 ELF4 ELMOD3 ELOA ELOVL6 ELP4 EMC7 EMSY ENKUR ENOSF1 ENTPD6 EP400 EPRS1 ERCC3 ERCC8 ERGIC3 ERMP1 ESS2 ESYT2 ETAA1 ETFBKMT ETFDH EVI2B EXD2 EXOC2 EXOC3 EXOC4 EXOSC2 EXTL2 FABP1 FABP5 FAF1 FAM114A2 FAM151B FAM168B FAM171A1 FAM177B FAM221A FAM228B FAM241B FAM32A FAM50B FANCG FANCM FAS FASTKD4 FBXL13 FBXL8 FBXO3 FBXO31 FBXO45 FBXO5 FBXO6 FBXW7 FCER1G FCHO1 FDX1 FEN1 FER FGFR1 FIP1L1 FIZ1 FKBP1A FLG FLI1 FLT1 FLVCR1 FMR1 FNDC3A FNDC3B FOCAD FOSL1 FOSL2 FOXK2 FOXN3 FRY FUNDC2 FXN FYTTD1 G0S2 G3BP1 G6PD GABPB2 GAK GALNT2 GALNT4 GALNT7 GANAB GANC GAS2 GATAD2A GATC GCFC2 GCNA GDAP2 GFI1 GFM1 GGCX GID8 GIMAP1 GIMAP2 GIMAP5 GIMAP6 GIN1 GK5 GLA GLB1L3 GM2A GMEB1 GMIP GNB1 GNG7 GNL3 GNPDA2 GOLGA1 GOLGA3 GOLGA5 GOLGA7 GOLGB1 GORASP2 GOT1 GPALPP1 GPAM GPAT3 GPCPD1 GPD1L GPKOW GPR107 GPR171 GPR174 GPR180 GPRASP1 GPS1 GPX8 GRHL3 GRN GRPEL1 GRSF1 GSAP GSDME GSE1 GSTO1 GTF2F1 GTF2I GTF3C5 GTPBP10 GTPBP2 GTPBP4 GUF1 GZF1 H1-4 H2AC11 H2AC8 H3C6 H4C12 H4C16 H4C5 H4C8 HABP4 HAGH HARS2 HAUS8 HAVCR2 HCCS HCFC1R1 HCFC2 HDAC7 HDGF HDIP1 HDLBP HECA HECTD4 HELQ HERC4 HGS HIBADH HIF1A HIF1AN HILPDA HINFP HINT1 HINT3 HIRA HIVEP1 HIVEP3 HLA-DMA HLA-DRB1 HLA-DRB5 HLF HMGXB3 HNRNPA3 HOXB2 HOXB3 HPF1 HPRT1 HSBP1L1 HSD17B4 HSF2 HSH2D HSPA13 HTATIP2 HTR2B HUS1 HYAL1 HYCC2 IARS2 IDH3G IDUA IER2 IFIT1 IFNAR1 IFNL1 IFTAP IGBP1 IGHMBP2 IL6R ILF3 ILK ILKAP IMPDH1 IMPDH2 INPP5F INSIG1 INSIG2 INSL3 INTS12 INTS8 IP6K1 IPO8 IPO9 IPPK IRAK1 IRAK2 IREB2 IRF2 IRF7 IRS1 ITGB3BP ITM2B ITPKC ITPRID2 ITPRIP ITSN2 IVD JAGN1 JOSD1 JPT2 JRKL KANK1 KANK2 KANSL1L KANSL3 KAT2A KATNB1 KCNMB3 KCTD10 KCTD5 KDELR2 KDM2A KDM3A KDM4B KDM6A KDM7A KIAA0319L KIAA2013 KIF20B KIF3B KIF5B KIZ KLF11 KLHL18 KLHL24 KLHL27 KLHL32 KLHL42 KLRD1 KLRG1 KNSTRN KPNA1 KPNA4 KRI1 KRT81 LAMTOR1 LAMTOR3 LAP3 LARP1B LAS1L LAT2 LBR LDAF1 LDB1 LEMD3 LEO1 LEPROT LGALS3BP LGALS9 LHPP LIMD2 LIMK2 LIN37 LINS1 LIPC LLPH LMF1 LOC728392 LOC728743 LOC730098 LPIN2 LPP LRBA LRP1 LSM4 LSM5 LSS LTAP1 LTBP3 LTN1 LYRM2 LYZ MACROH2A2 MADD MAGED1 MAGEH1 MAN1B1 MAP2K3 MAP2K6 MAP3K12 MAP3K2 MAP3K5 MAP3K6 MAP3K7 MAP4K4 MAPK8 MAPKAPK2 MAPKBP1 MAPRE1 MARCHF7 MARCHF9 MARK2 MARS2 MATCAP2 MATR3 MAVS MBD4 MBTD1 MBTPS1 MC1R MCCC2 MCEE MCF2 MCOLN2 MCOLN3 MCPH1 MCRS1 MCUB MEAK7 MED11 MED26 MEGF9 MEMO1 METTL25 METTL3 METTL8 MFF MFN2 MFSD11 MGME1 MICAL2 MICOS13 MICU1 MIF4GD MIGA1 MINK1 MITD1 MKNK2 MKRN2 MOB3A MOB4 MOCS3 MPC1 MPC2 MPHOSPH6 MPHOSPH8 MPHOSPH9 MPRIP MPST MRC1 MRFAP1 MRNIP MRPL10 MRPL14 MRPL20 MRPL3 MRPL34 MRPL4 MRPL43 MRPS23 MRPS24 MRPS27 MRPS33 MSH2 MSH6 MSLN MT2A MTF2 MTFR1L MTIF2 MTLN MTMR1 MTMR6 MTNAP1 MTREX MTRF1L MXD1 MXD3 MXI1 MYADM MYC MYO15A MYO1G MYO6 MYO9A MYOM3 MYSM1 N4BP1 NAA38 NAA80 NAAA NACA NADK2 NAPB NARS2 NAT1 NAT9 NAXE NBDY NBPF10 NBR1 NCAPH2 NCEH1 NCOA3 NCOR2 NCSTN NDC1 NDRG3 NDUFAB1 NDUFAF1 NDUFB10 NDUFB6 NDUFB9 NDUFS6 NDUFV2 NEB NEDD1 NEDD4 NELFA NELL2 NEMF NENF NF1 NFAT5 NFE2L1 NFIC NFKB2 NFRKB NFS1 NIPSNAP2 NIPSNAP3A NIT1 NIT2 NLRC3 NME7 NMRAL1 NOAZFP NOD1 NOL10 NOL11 NONO NOP14 NPAT NPC1 NPIPB6 NPIPB8 NPLOC4 NR1D2 NR2C2AP NR3C1 NSFL1C NSUN2 NT5C3B NTAQ1 NUBP1 NUCB1 NUDT12 NUDT9 NUMB NUTF2 NVL NXF1 OAZ2 OCEL1 OGDH OGFOD3 OLA1 OPN3 ORM2 OSBPL11 OSBPL3 OSBPL9 OSGEP OSGEPL1 OTUD5 OTULINL OXA1L OXSR1 P2RY12 P2RY14 P3H2 P4HTM PABIR3 PABPN1 PACSIN2 PAFAH1B1 PAICS PALD1 PAM PANK1 PANK2 PANK3 PARP3 PASK PAXIP1 PCBD2 PCCB PCDH18 PCED1B PCIF1 PCMT1 PCMTD1 PCNX3 PCYOX1L PDCD11 PDCD5 PDE4DIP PDHB PDIA5 PDIK1L PDK4 PDLIM5 PDPK1 PDS5A PDS5B PDZD2 PECR PEX16 PEX26 PEX39 PGAP6 PGBD1 PGM1 PGM2 PGS1 PHACTR4 PHAF1 PHAX PHF10 PHF19 PHKA2 PHPT1 PHTF2 PI4K2B PIAS3 PIAS4 PIBF1 PID1 PIGA PIGO PIGV PIK3C3 PIK3CD PIKFYVE PJA1 PKMYT1 PKP4 PLAA PLAAT3 PLAG1 PLCB2 PLCD1 PLCH2 PLCXD2 PLEK PLEKHA3 PLEKHB1 PLXNA3 PML PNMA1 PNPLA2 PNPLA7 PNPLA8 PNPT1 POC1B POFUT3 POFUT4 POLE3 POLL POLR1E POLR1F POLR3A POLR3E POR POU2F1 PP2D1 PPA1 PPARD PPCS PPIG PPIP5K2 PPM1B PPM1G PPP1R12B PPP1R3B PPP1R3E PPP2R2D PPP2R5B PPP3CA PPP4R2 PQBP1 PRAG1 PREB PRKCA PRKG2 PRKRIP1 PRMT7 PROCA1 PRPF19 PRPF6 PRPSAP1 PRSS3 PSEN2 PSMB2 PSMC1 PSMC5 PSMD14 PSMD2 PSMG2 PSRC1 PTGR3 PTOV1 PTP4A2 PTPA PTPMT1 PTPN1 PTPN11 PUS3 PXMP4 QDPR QPRT QRSL1 QSER1 QSOX1 R3HDM1 RAB11A RAB14 RAB22A RAB24 RAB27A RAB28 RAB37 RAB5A RAB5B RAB6A RABGAP1L RABIF RABL3 RAD1 RALA RALB RANBP9 RANGAP1 RAP1B RAP1GDS1 RASGRP1 RASL11B RASSF2 RB1 RB1CC1 RBBP5 RBBP8 RBCK1 RBL1 RBM11 RBM12 RBM14 RBM33 RBM42 RBM45 RBM7 RBM8A RBSN RCL1 RCOR1 RDH10 RECK REEP4 REEP6 REL RELL1 REXO2 RFC3 RFC5 RFFL RFK RFTN1 RFX3 RHBDD3 RHOF RIC3 RIDA RIOK2 RIOX2 RIPK2 RLIG1 RMDN1 RMDN3 RNASEK RNF139 RNF144A RNF214 RNF6 RNF7 RNFT1 ROBO3 RPAP3 RPEL1 RPF1 RPF2 RPL26L1 RPS6KB1 RPUSD3 RRAGB RRP8 RRP9 RSKR RSPH3 RSRC1 RSU1 RTN3 RTN4 RTRAF RUSC1 S100A8 S1PR1 S1PR2 SAMM50 SCARB2 SCART1 SCMH1 SCML1 SCML4 SCO1 SCOC SDAD1 SDC2 SDE2 SDF2 SDHB SDHC SDR42E1 SEC16A SEC24D SEC61A1 SELENOM SELENOO SERPINB1 SERPINE1 SERPINH1 SESN3 SETD1B SETD4 SETD7 SF3A1 SF3B1 SF3B4 SFR1 SFXN3 SGCE SGSH SGTB SH3BP5L SH3KBP1 SH3PXD2A SHC1 SHISA2 SHISA5 SHLD1 SHPRH SIGLEC8 SIN3B SIRT1 SIRT3 SIVA1 SLAMF1 SLC10A7 SLC11A1 SLC11A2 SLC12A4 SLC15A4 SLC16A6 SLC17A5 SLC17A9 SLC20A2 SLC22A5 SLC25A13 SLC25A16 SLC25A28 SLC25A38 SLC25A44 SLC25A51 SLC26A2 SLC27A5 SLC2A1 SLC2A13 SLC30A9 SLC35E4 SLC35F2 SLC35F5 SLC35G1 SLC38A10 SLC39A5 SLC39A9 SLC40A1 SLC41A3 SLC44A1 SLC4A10 SLC4A11 SLC51A SLC66A2 SLC75A1 SLC7A6OS SLFN11 SLK SLMAP SLTM SLX4IP SMAD2 SMARCA2 SMARCD1 SMARCE1 SMC4 SMG5 SMIM10 SMIM3 SMIM5 SMIM8 SMTN SMURF1 SMYD3 SNAPC1 SNAPC2 SND1 SNX14 SNX4 SOAT2 SOCS5 SORBS2 SP1 SP140L SP2 SP4 SPACDR SPAG16 SPATA13 SPATA6L SPATS2 SPATS2L SPEN SPINK4 SPINT2 SPP1 SPPL3 SPRYD4 SPTBN1 SPTSSA SPTY2D1 SRBD1 SREBF1 SREK1 SRPK1 SRRD SRSF2 SRSF8 SSC4D SSR2 SSR3 ST8SIA4 STAM STARD3 STAT5A STAT5B STAT6 STAU1 STK25 STK26 STK38L STPG1 STT3A STX12 STX4 STXBP2 STXBP4 STXBP5 SUDS3 SUMO4 SUN1 SUPV3L1 SUZ12 SV2C SWI5 SYCP2 SYNGR3 SYNPO2 SYPL1 TAB2 TAF10 TAF12 TAF2 TAF8 TAGLN TALDO1 TANC2 TAP2 TARBP1 TARS2 TATDN1 TBC1D14 TBC1D3L TBC1D4 TBC1D8B TBXAS1 TCF3 TCTA TDP2 TERF2 TES TESPA1 TFB1M TFIP11 TFR2 TGDS TGIF1 TGS1 THADA THAP1 THEMIS2 THUMPD3 TIAL1 TIGD3 TIGIT TIMM21 TIMM23 TIMM44 TIMM8B TKFC TLK2 TM2D2 TMC6 TMCC1 TMCO6 TMED10 TMED2 TMEM106B TMEM106C TMEM116 TMEM127 TMEM131L TMEM140 TMEM150A TMEM167B TMEM175 TMEM187 TMEM200A TMEM205 TMEM208 TMEM219 TMEM243 TMEM263 TMEM267 TMEM39A TMEM9 TMEM91 TMEM94 TMEM9B TMOD2 TMTC3 TMTC4 TMX1 TMX4 TNFAIP1 TNFRSF11B TNFRSF1A TNFRSF1B TNKS2 TNPO1 TNPO2 TNPO3 TNRC6A TOMM22 TOPBP1 TOPORS TOR3A TOX TP53BP2 TRADD TRAF1 TRAFD1 TRAK2 TRAP1 TRAPPC6B TRAPPC9 TRDMT1 TRIM16 TRIM21 TRIM25 TRIM33 TRIM4 TRIM59 TRIM62 TRIP4 TRMT1L TRMT2B TRMT61B TRNT1 TRPC4AP TSACC TSC22D1 TSEN2 TSLIG2 TSPOAP1 TSSC4 TTBK2 TTC32 TTC38 TUBB2A TUBB6 TUBD1 TUSC2 TVP23B TXN2 TXNRD1 UBA2 UBA5 UBALD2 UBE2D1 UBE2D2 UBE2D3 UBE2F UBE2G1 UBE2H UBE2L5 UBE2Q2 UBE2Z UBN1 UBXN6 UCK2 UGCG UGGT1 UHRF1 ULK3 ULK4 UNC119B UNC45A UPF3A UQCC1 UQCC2 URB1 UROD USB1 USF1 USF3 USP19 USP20 USP28 USP38 USP39 USP42 UST UTP4 UTP6 VAMP1 VAMP5 VAPB VBP1 VCPKMT VHL VIRMA VMA22 VPS26C VPS33A VPS36 VPS4A VRK1 WASL WBP1 WDR1 WDR33 WDR36 WDR37 WDR41 WDR64 WDR82 WHAMM WHRN WIPI2 WIZ WNT10B WWC2 WWC3 WWP1 XBP1 XPO6 XPR1 XTBD1 YARS1 YDJC YEATS4 YIPF4 YKT6 YLPM1 YTHDF2 YTHDF3 YY1AP1 ZBED2 ZBTB14 ZBTB16 ZBTB2 ZBTB41 ZBTB44 ZBTB45 ZC3H14 ZC3HC1 ZCCHC10 ZCCHC17 ZCCHC18 ZCRB1 ZDHHC12 ZDHHC24 ZDHHC5 ZEB1 ZFP1 ZFP14 ZFY ZFYVE21 ZGRF1 ZKSCAN2 ZKSCAN4 ZMAT1 ZMIZ2 ZMYM1 ZMYM3 ZMYM4 ZMYM6 ZMYND11 ZNF10 ZNF121 ZNF133 ZNF138 ZNF146 ZNF181 ZNF189 ZNF26 ZNF260 ZNF274 ZNF281 ZNF283 ZNF32 ZNF322 ZNF33B ZNF345 ZNF408 ZNF410 ZNF417 ZNF432 ZNF433 ZNF439 ZNF440 ZNF45 ZNF468 ZNF487 ZNF518A ZNF529 ZNF548 ZNF563 ZNF583 ZNF584 ZNF585A ZNF585B ZNF616 ZNF620 ZNF622 ZNF646 ZNF655 ZNF658 ZNF66 ZNF664 ZNF678 ZNF680 ZNF692 ZNF701 ZNF714 ZNF736 ZNF75D ZNF776 ZNF790 ZNF841 ZNF852 ZNF875 ZNRD2 ZNRF2 ZRANB1 ZSCAN10 ZSCAN29 ZSWIM6
Column: mmc2.xlsx-GM_CD4_TRM_vs_B_CD4_TEMRA-original; mmc2.xlsx-GM_CD4_TRM_vs_B_CD4_TEMRA-ensembl_gene_id

Genes (1643): AAGAB ABCA2 ABCB7 ABCC2 ABCG8 ABHD15 ABHD2 ABITRAM ABRAXAS2 ABT1 ACAA2 ACACB ACAD8 ACAT1 ACBD4 ACBD6 ACCS ACD ACER1 ACER2 ACLY ACOT9 ACTR6 ACTRT3 ADAD1 ADAM17 ADAMTS6 ADAP2 ADARB1 ADAT1 ADD1 ADGRG7 ADH6 ADIPOR1 ADM5 ADRM1 ADSS2 ADTRP AEN AFF1 AFG3L2 AGFG1 AGL AHCYL1 AIRIM AKAP11 AKAP17A AKTIP ALDH3A2 ALDH6A1 ALDH9A1 ALG11 ALG12 ALKBH4 AMIGO2 AMMECR1 AMPH ANGPTL4 ANKRD17 ANKRD24 ANKRD27 ANKRD6 ANKS3 ANKS6 ANP32B ANTXR2 AP3M2 AP3S1 AP4E1 AP5B1 APBA2 APBA3 APEH APLP2 APOBEC3D APOL1 APOL6 AQR ARF3 ARF4 ARFGAP1 ARFIP2 ARFRP1 ARHGDIA ARHGEF19 ARHGEF2 ARHGEF7 ARID5A ARL3 ARL4A ARMC7 ARMCX1 ARMCX3 ARNT ARRDC4 ARSA ARSK ASB1 ASB14 ASB3 ASCC2 ASL ASPH ASXL1 ASXL2 ATAD1 ATAD2 ATAD2B ATG4C ATG4D ATN1 ATP13A3 ATP1A2 ATP5PB ATP6AP1 ATP6V0B ATP6V0E2 ATP6V1B2 ATP6V1E1 ATP6V1E2 ATP6V1H ATPAF2 ATR ATXN3 AUH B3GAT2 B3GNT7 B4GALT3 B4GALT5 B4GAT1 BABAM1 BACH1 BAD BAG1 BAG3 BAHD1 BAP1 BARD1 BAZ2A BBLN BBS4 BCL2L12 BCL7B BCO2 BCR BET1L BEX4 BICDL1 BICRAL BLMH BLTP1 BLTP3B BMP8A BNIP2 BNIP3 BORCS8 BRAF BRMS1 BRWD3 BSDC1 BTN2A1 BUB1 BUD23 BZW2 C10orf88 C11orf24 C11orf71 C12orf76 C15orf40 C18orf21 C19orf18 C19orf25 C1GALT1 C1QC C1orf162 C1orf52 C2orf42 C2orf92 C3orf49 C5orf15 C5orf24 C8orf88 C9orf85 CA13 CACNB1 CACUL1 CAD CALCOCO1 CALHM2 CALM3 CALU CAND1 CANT1 CAPG CAPN8 CAPNS1 CAPRIN2 CAPZA2 CARD19 CARHSP1 CARNMT1 CASP7 CAT CBFA2T2 CBFB CCDC112 CCDC124 CCDC144A CCDC22 CCDC30 CCDC47 CCDC69 CCDC85B CCDC86 CCNC CCNQ CCR5 CCS CCT5 CCT6B CD151 CD244 CD247 CD300A CD47 CD5 CD59 CDC37L1 CDC40 CDC42 CDC42EP3 CDC7 CDHR3 CDK19 CDK5R1 CDK7 CDNF CDS1 CEACAM19 CEBPD CELF1 CENPE CEP120 CEP126 CEP152 CEP192 CEP290 CEP68 CEP70 CEP89 CFAP20 CFAP36 CFAP53 CFAP68 CFH CGAS CGGBP1 CHAC2 CHCHD1 CHCHD3 CHCHD4 CHCHD5 CHD6 CHIC1 CHLSN CHMP4B CIART CIC CIMAP1B CLCN2 CLCN7 CLDN15 CLIP2 CLIP4 CLK3 CLOCK CLTC CMSS1 CMTM3 CNOT1 CNOT4 CNOT6 CNPY4 CNTF COA3 COA8 COG2 COL5A1 COL6A2 COPB2 COPS3 COPS7B COQ6 COQ9 CORO1C COX7A2L COXFA4L3 CPSF2 CPSF6 CRIM1 CROT CRTAM CRYGN CSDE1 CSGALNACT2 CSK CSKMT CSNK1A1 CSNK1D CSNK1G2 CSNK2A1 CSNK2A3 CSPP1 CSTF1 CSTF2 CTPS1 CTSA CTSB CTSD CTU2 CUL2 CUL4B CWF19L1 CXCR1 CXCR6 CXorf38 CXorf58 CYB561D2 CYB5A CYB5B CYB5R1 CYB5R3 CYBC1 CYP2E1 CYREN CYSTM1 CYTH2 DAP3 DAPP1 DCAF10 DCAF16 DCAF7 DCAKD DCLRE1C DCP1A DCTN4 DCUN1D1 DCUN1D4 DCUN1D5 DDX10 DDX19B DDX20 DDX52 DDX59 DEAF1 DEF8 DEGS1 DENND2C DENND5A DENND6A DESI2 DFFB DHCR7 DHDH DHPS DHRS7B DHRSX DHX30 DHX35 DIAPH1 DICER1 DIDO1 DISC1 DMAC1 DMAC2L DMXL1 DNAH6 DNAJB11 DNAJB2 DNAJC16 DNAJC21 DNAJC24 DNAJC4 DNASE2 DNM1L DNPEP DNTTIP1 DOC2A DOCK9 DPH1 DPH3 DPH5 DPH7 DPP4 DPP9 DR1 DSC2 DTHD1 DTX3 DTX3L DVL3 DYM DYRK2 DZIP1 E2F6 EBLN2 ECI2 EDEM3 EEIG1 EFCAB10 EFCAB13 EFL1 EHD1 EHD3 EIF2B1 EIF2B4 EIF2S1 EIF3E EIF3J EIF4H EIF6 ELAVL1 ELF4 ELMOD3 ELOA ELOVL6 ELP4 EMC7 EMSY ENKUR ENOSF1 ENTPD6 EP400 EPRS1 ERCC3 ERCC8 ERGIC3 ERMP1 ESS2 ESYT2 ETAA1 ETFBKMT ETFDH EVI2B EXD2 EXOC2 EXOC3 EXOC4 EXOSC2 EXTL2 FABP1 FABP5 FAF1 FAM114A2 FAM151B FAM168B FAM171A1 FAM177B FAM221A FAM228B FAM241B FAM32A FAM50B FANCG FANCM FAS FASTKD4 FBXL13 FBXL8 FBXO3 FBXO31 FBXO45 FBXO5 FBXO6 FBXW7 FCER1G FCHO1 FDX1 FEN1 FER FGFR1 FIP1L1 FIZ1 FKBP1A FLG FLI1 FLT1 FLVCR1 FMR1 FNDC3A FNDC3B FOCAD FOSL1 FOSL2 FOXK2 FOXN3 FRY FUNDC2 FXN FYTTD1 G0S2 G3BP1 G6PD GABPB2 GAK GALNT2 GALNT4 GALNT7 GANAB GANC GAS2 GATAD2A GATC GCFC2 GCNA GDAP2 GFI1 GFM1 GGCX GID8 GIMAP1 GIMAP2 GIMAP5 GIMAP6 GIN1 GK5 GLA GLB1L3 GM2A GMEB1 GMIP GNB1 GNG7 GNL3 GNPDA2 GOLGA1 GOLGA3 GOLGA5 GOLGA7 GOLGB1 GORASP2 GOT1 GPALPP1 GPAM GPAT3 GPCPD1 GPD1L GPKOW GPR107 GPR171 GPR174 GPR180 GPRASP1 GPS1 GPX8 GRHL3 GRN GRPEL1 GRSF1 GSAP GSDME GSE1 GSTO1 GTF2F1 GTF2I GTF3C5 GTPBP10 GTPBP2 GTPBP4 GUF1 GZF1 H1-4 H2AC11 H2AC8 H3C6 H4C12 H4C5 H4C8 HABP4 HAGH HARS2 HAUS8 HAVCR2 HCCS HCFC1R1 HCFC2 HDAC7 HDGF HDIP1 HDLBP HECA HECTD4 HELQ HERC4 HGS HIBADH HIF1A HIF1AN HILPDA HINFP HINT1 HINT3 HIRA HIVEP1 HIVEP3 HLA-DMA HLA-DRB1 HLA-DRB5 HLF HMGXB3 HNRNPA3 HOXB2 HOXB3 HPF1 HPRT1 HSBP1L1 HSD17B4 HSF2 HSH2D HSPA13 HTATIP2 HTR2B HUS1 HYAL1 HYCC2 IARS2 IDH3G IDUA IER2 IFIT1 IFNAR1 IFNL1 IFTAP IGBP1 IGHMBP2 IL6R ILF3 ILK ILKAP IMPDH1 IMPDH2 INPP5F INSIG1 INSIG2 INSL3 INTS12 INTS8 IP6K1 IPO8 IPO9 IPPK IRAK1 IRAK2 IREB2 IRF2 IRF7 IRS1 ITGB3BP ITM2B ITPKC ITPRID2 ITPRIP ITSN2 IVD JAGN1 JOSD1 JPT2 JRKL KANK1 KANK2 KANSL1L KANSL3 KAT2A KATNB1 KCNMB3 KCTD10 KCTD5 KDELR2 KDM2A KDM3A KDM4B KDM6A KDM7A KIAA0319L KIAA2013 KIF20B KIF3B KIF5B KIZ KLF11 KLHL18 KLHL24 KLHL27 KLHL32 KLHL42 KLRD1 KLRG1 KNSTRN KPNA1 KPNA4 KRI1 KRT81 LAMTOR1 LAMTOR3 LAP3 LARP1B LAS1L LAT2 LBR LDAF1 LDB1 LEMD3 LEO1 LEPROT LGALS3BP LGALS9 LHPP LIMD2 LIMK2 LIN37 LINS1 LIPC LLPH LMF1 LPIN2 LPP LRBA LRP1 LSM4 LSM5 LSS LTAP1 LTBP3 LTN1 LYRM2 LYZ MACROH2A2 MADD MAGED1 MAGEH1 MAN1B1 MAP2K3 MAP2K6 MAP3K12 MAP3K2 MAP3K5 MAP3K6 MAP3K7 MAP4K4 MAPK8 MAPKAPK2 MAPKBP1 MAPRE1 MARCHF7 MARCHF9 MARK2 MARS2 MATCAP2 MATR3 MAVS MBD4 MBTD1 MBTPS1 MC1R MCCC2 MCEE MCF2 MCOLN2 MCOLN3 MCPH1 MCRS1 MCUB MEAK7 MED11 MED26 MEF2B MEGF9 MEMO1 METTL25 METTL3 METTL8 MFF MFN2 MFSD11 MGME1 MICAL2 MICOS13 MICU1 MIF4GD MIGA1 MINK1 MITD1 MKNK2 MKRN2 MOB3A MOB4 MOCS3 MPC1 MPC2 MPHOSPH6 MPHOSPH8 MPHOSPH9 MPRIP MPST MRC1 MRFAP1 MRNIP MRPL10 MRPL14 MRPL20 MRPL3 MRPL34 MRPL4 MRPL43 MRPS23 MRPS24 MRPS27 MRPS33 MSH2 MSH6 MSLN MT2A MTF2 MTFR1L MTIF2 MTLN MTMR1 MTMR6 MTNAP1 MTREX MTRF1L MXD1 MXD3 MXI1 MYADM MYC MYO15A MYO1G MYO6 MYO9A MYOM3 MYSM1 N4BP1 NAA38 NAA80 NAAA NACA NADK2 NAPB NARS2 NAT1 NAT9 NAXE NBDY NBPF10 NBR1 NCAPH2 NCEH1 NCOA3 NCOR2 NCSTN NDC1 NDRG3 NDUFAB1 NDUFAF1 NDUFB10 NDUFB6 NDUFB9 NDUFS6 NDUFV2 NEB NEDD1 NEDD4 NELFA NELL2 NEMF NENF NF1 NFAT5 NFE2L1 NFIC NFKB2 NFRKB NFS1 NIPSNAP2 NIPSNAP3A NIT1 NIT2 NLRC3 NME7 NMRAL1 NOAZFP NOD1 NOL10 NOL11 NONO NOP14 NPAT NPC1 NPIPB6 NPIPB8 NPLOC4 NR1D2 NR2C2AP NR3C1 NSFL1C NSUN2 NT5C3B NTAQ1 NUBP1 NUCB1 NUDT12 NUDT9 NUMB NUTF2 NVL NXF1 OAZ2 OCEL1 OGDH OGFOD3 OLA1 OPN3 ORM2 OSBPL11 OSBPL3 OSBPL9 OSGEP OSGEPL1 OTUD5 OTULINL OXA1L OXSR1 P2RY12 P2RY14 P3H2 P4HTM PABIR3 PABPN1 PACSIN2 PAFAH1B1 PAICS PALD1 PAM PANK1 PANK2 PANK3 PARP3 PASK PAXIP1 PCBD2 PCCB PCDH18 PCED1B PCIF1 PCMT1 PCMTD1 PCNX3 PCYOX1L PDCD11 PDCD5 PDE4DIP PDHB PDIA5 PDIK1L PDK4 PDLIM5 PDPK1 PDS5A PDS5B PDZD2 PECR PEX16 PEX26 PEX39 PGAP6 PGBD1 PGM1 PGM2 PGS1 PHACTR4 PHAF1 PHAX PHF10 PHF19 PHKA2 PHPT1 PHTF2 PI4K2B PIAS3 PIAS4 PIBF1 PID1 PIGA PIGO PIGV PIK3C3 PIK3CD PIKFYVE PJA1 PKMYT1 PKP4 PLAA PLAAT3 PLAG1 PLCB2 PLCD1 PLCH2 PLCXD2 PLEK PLEKHA3 PLEKHB1 PLXNA3 PML PMS2 PNMA1 PNPLA2 PNPLA7 PNPLA8 PNPT1 POC1B POFUT3 POFUT4 POLE3 POLL POLR1E POLR1F POLR3A POLR3E POR POU2F1 PP2D1 PPA1 PPARD PPCS PPIG PPIP5K2 PPM1B PPM1G PPP1R12B PPP1R3B PPP1R3E PPP2R2D PPP2R5B PPP3CA PPP4R2 PQBP1 PRAG1 PREB PRKCA PRKG2 PRKRIP1 PRMT7 PROCA1 PRPF19 PRPF6 PRPSAP1 PRSS3 PSEN2 PSMB2 PSMC1 PSMC5 PSMD14 PSMD2 PSMG2 PSRC1 PTGR3 PTOV1 PTP4A2 PTPA PTPMT1 PTPN1 PTPN11 PUS3 PXMP4 QDPR QPRT QRSL1 QSER1 QSOX1 R3HDM1 RAB11A RAB14 RAB22A RAB24 RAB27A RAB28 RAB37 RAB5A RAB5B RAB6A RABGAP1L RABIF RABL3 RAD1 RALA RALB RANBP9 RANGAP1 RAP1B RAP1GDS1 RASGRP1 RASL11B RASSF2 RB1 RB1CC1 RBBP5 RBBP8 RBCK1 RBL1 RBM11 RBM12 RBM14 RBM33 RBM42 RBM45 RBM7 RBM8A RBSN RCL1 RCOR1 RDH10 RECK REEP4 REEP6 REL RELL1 REXO2 RFC3 RFC5 RFFL RFK RFTN1 RFX3 RHBDD3 RHOF RIC3 RIDA RIOK2 RIOX2 RIPK2 RLIG1 RMDN1 RMDN3 RNASEK RNF139 RNF144A RNF214 RNF6 RNF7 RNFT1 ROBO3 RPAP3 RPEL1 RPF1 RPF2 RPL26L1 RPS6KB1 RPUSD3 RRAGB RRP8 RRP9 RSKR RSPH3 RSRC1 RSU1 RTN3 RTN4 RTRAF RUSC1 S100A8 S1PR1 S1PR2 SAMM50 SCARB2 SCART1 SCMH1 SCML1 SCML4 SCO1 SCOC SDAD1 SDC2 SDE2 SDF2 SDHB SDHC SDR42E1 SEC16A SEC24D SEC61A1 SELENOM SELENOO SERPINB1 SERPINE1 SERPINH1 SESN3 SETD1B SETD4 SETD7 SF3A1 SF3B1 SF3B4 SFR1 SFXN3 SGCE SGSH SGTB SH3BP5L SH3KBP1 SH3PXD2A SHC1 SHISA2 SHISA5 SHLD1 SHPRH SIGLEC8 SIN3B SIRT1 SIRT3 SIVA1 SLAMF1 SLC10A7 SLC11A1 SLC11A2 SLC12A4 SLC15A4 SLC16A6 SLC17A5 SLC17A9 SLC20A2 SLC22A5 SLC25A13 SLC25A16 SLC25A28 SLC25A38 SLC25A44 SLC25A51 SLC26A2 SLC27A5 SLC2A1 SLC2A13 SLC30A9 SLC35E4 SLC35F2 SLC35F5 SLC35G1 SLC38A10 SLC39A5 SLC39A9 SLC40A1 SLC41A3 SLC44A1 SLC4A10 SLC4A11 SLC51A SLC66A2 SLC75A1 SLC7A6OS SLFN11 SLK SLMAP SLTM SLX4IP SMAD2 SMARCA2 SMARCD1 SMARCE1 SMC4 SMG5 SMIM10 SMIM3 SMIM5 SMIM8 SMTN SMURF1 SMYD3 SNAPC1 SNAPC2 SND1 SNX14 SNX4 SOAT2 SOCS5 SORBS2 SP1 SP140L SP2 SP4 SPACDR SPAG16 SPATA13 SPATA6L SPATS2 SPATS2L SPEN SPINK4 SPINT2 SPP1 SPPL3 SPRYD4 SPTBN1 SPTSSA SPTY2D1 SRBD1 SREBF1 SREK1 SRPK1 SRRD SRSF2 SRSF8 SSC4D SSR2 SSR3 ST8SIA4 STAM STARD3 STAT5A STAT5B STAT6 STAU1 STK25 STK26 STK38L STPG1 STT3A STX12 STX4 STXBP2 STXBP4 STXBP5 SUDS3 SUMO4 SUN1 SUPV3L1 SUZ12 SV2C SWI5 SYCP2 SYNGR3 SYNPO2 SYPL1 TAB2 TAF10 TAF12 TAF2 TAF8 TAGLN TALDO1 TANC2 TAP2 TARBP1 TARS2 TATDN1 TBC1D14 TBC1D3L TBC1D4 TBC1D8B TBXAS1 TCF3 TCTA TDP2 TERF2 TES TESPA1 TFB1M TFIP11 TFR2 TGDS TGIF1 TGS1 THADA THAP1 THEMIS2 THUMPD3 TIAL1 TIGD3 TIGIT TIMM21 TIMM23 TIMM44 TIMM8B TKFC TLK2 TM2D2 TMC6 TMCC1 TMCO6 TMED10 TMED2 TMEM106B TMEM106C TMEM116 TMEM127 TMEM131L TMEM140 TMEM150A TMEM167B TMEM175 TMEM187 TMEM200A TMEM205 TMEM208 TMEM219 TMEM243 TMEM263 TMEM267 TMEM39A TMEM9 TMEM91 TMEM94 TMEM9B TMOD2 TMTC3 TMTC4 TMX1 TMX4 TNFAIP1 TNFRSF11B TNFRSF1A TNFRSF1B TNKS2 TNPO1 TNPO2 TNPO3 TNRC6A TOMM22 TOPBP1 TOPORS TOR3A TOX TP53BP2 TRADD TRAF1 TRAFD1 TRAK2 TRAP1 TRAPPC6B TRAPPC9 TRDMT1 TRIM16 TRIM21 TRIM25 TRIM33 TRIM4 TRIM59 TRIM62 TRIP4 TRMT1L TRMT2B TRMT61B TRNT1 TRPC4AP TSACC TSC22D1 TSEN2 TSLIG2 TSPOAP1 TSSC4 TTBK2 TTC32 TTC38 TUBB2A TUBB6 TUBD1 TUSC2 TVP23B TXN2 TXNRD1 UBA2 UBA5 UBALD2 UBE2D1 UBE2D2 UBE2D3 UBE2F UBE2G1 UBE2H UBE2L5 UBE2Q2 UBE2Z UBN1 UBXN6 UCK2 UGCG UGGT1 UHRF1 ULK3 ULK4 UNC119B UNC45A UPF3A UQCC1 UQCC2 URB1 UROD USB1 USF1 USF3 USP19 USP20 USP28 USP38 USP39 USP42 UST UTP4 UTP6 VAMP1 VAMP5 VAPB VBP1 VCPKMT VHL VIRMA VMA22 VPS26C VPS33A VPS36 VPS4A VRK1 WASL WBP1 WDR1 WDR33 WDR36 WDR37 WDR41 WDR64 WDR82 WHAMM WHRN WIPI2 WIZ WNT10B WWC2 WWC3 WWP1 XBP1 XPO6 XPR1 XTBD1 YARS1 YDJC YEATS4 YIPF4 YKT6 YLPM1 YTHDF2 YTHDF3 YY1AP1 ZBED2 ZBTB14 ZBTB16 ZBTB2 ZBTB41 ZBTB44 ZBTB45 ZC3H14 ZC3HC1 ZCCHC10 ZCCHC17 ZCCHC18 ZCRB1 ZDHHC12 ZDHHC24 ZDHHC5 ZEB1 ZFP1 ZFP14 ZFY ZFYVE21 ZGRF1 ZKSCAN2 ZKSCAN4 ZMAT1 ZMIZ2 ZMYM1 ZMYM3 ZMYM4 ZMYM6 ZMYND11 ZNF10 ZNF121 ZNF133 ZNF138 ZNF146 ZNF181 ZNF189 ZNF26 ZNF260 ZNF274 ZNF281 ZNF283 ZNF32 ZNF322 ZNF33B ZNF345 ZNF408 ZNF410 ZNF417 ZNF432 ZNF433 ZNF439 ZNF440 ZNF45 ZNF468 ZNF470-DT ZNF487 ZNF518A ZNF529 ZNF548 ZNF563 ZNF583 ZNF584 ZNF585A ZNF585B ZNF616 ZNF620 ZNF622 ZNF646 ZNF655 ZNF658 ZNF66 ZNF664 ZNF678 ZNF680 ZNF692 ZNF701 ZNF714 ZNF736 ZNF75D ZNF776 ZNF790 ZNF841 ZNF852 ZNF875 ZNRD2 ZNRF2 ZRANB1 ZSCAN10 ZSCAN29 ZSWIM6
Column: mmc2.xlsx-GM_CD4_TRM_vs_B_CD4_TEMRA-hgnc_symbol

Genes (377): ABCA1 ABCD2 ABHD2 ABRAXAS2 ACBD4 ACBD6 ADAM23 ADAMTS6 ADD3 ADGRG1 ADGRG3 ADGRG5 ADTRP AGO4 AGPAT4 AHI1 AIM2 AKR1C3 ALKBH7 ALOX5AP AMIGO2 ANKLE2 ANKMY1 ANXA2 APOBEC3H AQP9 ARG1 ARHGAP18 ARHGEF12 ARHGEF18 ARL4A ARMC5 ASXL2 ATAD3B ATP1B1 ATP8A2 BASP1 BEX3 BIN2 BORCS6 BTLA C11orf21 C12orf42 C1orf21 C3orf62 CACNB3 CADM1 CAPG CARM1 CCL20 CCR2 CCR5 CCR6 CCR7 CD163L1 CD244 CD3E CD55 CD9 CD96 CDCA7L CEBPB CELA1 CHAC2 CHAF1A CHI3L2 CHMP7 CHST7 CIP2A CLU CNIH1 COA7 COP1 CPOX CRBN CRIM1 CRYBG3 CSF3R CSRNP1 CX3CR1 CXCR1 CXCR2 CXCR4 CXCR6 CYB5D2 DEDD DENND5A DNAI2 DNAI4 DNAJB1 DPP4 DRC3 DSTN DUSP4 DUSP6 EDEM1 EEF1D EEF2 EGR3 EHBP1L1 EIF5 ELOVL6 EMB EMC3 EMC8 ENC1 F5 FCER1G FCGR3A FCGR3B FCMR FCN1 FCRL3 FGFBP2 FGR FHIT FUBP3 FUCA2 G0S2 GALNT4 GALNT6 GCHFR GDPGP1 GIMAP4 GIMAP7 GLB1L2 GLB1L3 GLIPR1 GMIP GNLY GPA33 GPR141 GRAMD4 GTF2H3 GZMB GZMK H1-3 H1-4 H2BC26 H4C13 H4C16 H4C4 H4C6 HAMP HAPLN3 HARBI1 HAVCR1 HAVCR2 HBA1 HBA2 HBB HELLS HINFP HIP1 HMGB2 HNRNPLL HPCAL4 HSH2D HSPBAP1 IFIT2 IGF1R IGHMBP2 IKZF2 IL12RB1 IL1R2 IL2 IL23R IL7 IL9R IMP3 INPP4B INSL3 IQSEC1 ITGA1 ITGA4 ITGAM ITGAX ITGB1 ITGB7 JAK3 JAML JUN KATNAL1 KCNJ15 KDM8 KIAA0513 KIF11 KIF27 KLF2 KLF3 KLF7 KLHL3 KLRB1 KLRD1 KLRF1 KLRG1 KLRK1 KRT72 KRT73 KRT86 L3MBTL3 LEF1 LGALS1 LHPP LITAF LMNA LMNB1 LPAR6 LRRC14 LRRC2 LRRC8C LYAR LYZ MAD2L1 MAL MAML2 MAPK7 MBOAT1 MCAM MCTP2 MEGF8 METTL2A MNDA MOB3C MRPL46 MRPS2 MS4A1 MTFMT MYO6 NDC80 NFIA NINL NKG7 NOL3 NOP53 NPR2 NSG1 OASL OLA1 OLR1 OR4D1 OSBPL5 OXSM P2RX5 PABPC1 PAQR8 PARP3 PARP8 PASK PATL2 PDCD2 PDSS2 PFAS PGM1 PIK3AP1 PLCL1 PLD6 PLEK PLP2 PLXND1 POFUT3 POLR1B POMC PPP2R5C PPP2R5D PRCP PRKCA PRRG2 PRSS23 PTMS RAB43 RAP1GAP2 RCBTB2 RESF1 RFPL2 RGS1 RGS9 RIC3 RIN3 RIPOR2 RNF126 RPL11 RPL13 RPL15 RPL18 RPL18A RPL3 RPL4 RPLP0 RPS12 RPS3A RPS5 RPS6 RTKN2 S100A12 S100A8 S100A9 S1PR1 S1PR5 SAMM50 SDC4 SELENOO SELL SEMA4F SETMAR SH3BP5 SH3BP5L SH3TC1 SHISA2 SKP2 SLC1A5 SLC26A11 SLC35C1 SLC3A1 SLC41A2 SNRPB2 SNTB1 SNTB2 SNX18 SNX19 SOAT2 SORL1 SPATS2L SPDYE1 SPINK2 SPP1 SREBF1 SRSF7 SSX2IP ST6GALNAC1 STMN1 STOML2 SULT1B1 SVIL TACO1 TAF4B TANGO6 TCEAL9 TFEB TGFBI THOC5 TIMD4 TKTL1 TM4SF19 TMEM191C TMEM200A TMEM63B TNFSF13B TRAK2 TRIM22 TRMT10A TSHZ1 TSHZ2 TSHZ3 TTC39B TXK TXNL4A TYROBP UBA52 UBE2E1 UBE2F UBXN8 USP11 USP5 VCAN WIZ WNT7A XCL1 YKT6 YRDC ZDHHC3 ZEB2 ZFYVE9 ZNF444 ZNF516 ZNF710 ZSWIM9
Column: mmc2.xlsx-WM_CD4_TRM_vs_B_CD4_TEMRA-original; mmc2.xlsx-WM_CD4_TRM_vs_B_CD4_TEMRA-ensembl_gene_id

Genes (376): ABCA1 ABCD2 ABHD2 ABRAXAS2 ACBD4 ACBD6 ADAM23 ADAMTS6 ADD3 ADGRG1 ADGRG3 ADGRG5 ADTRP AGO4 AGPAT4 AHI1 AIM2 AKR1C3 ALKBH7 ALOX5AP AMIGO2 ANKLE2 ANKMY1 ANXA2 APOBEC3H AQP9 ARG1 ARHGAP18 ARHGEF12 ARHGEF18 ARL4A ARMC5 ASXL2 ATAD3B ATP1B1 ATP8A2 BASP1 BEX3 BIN2 BORCS6 BTLA C11orf21 C12orf42 C1orf21 C3orf62 CACNB3 CADM1 CAPG CARM1 CCL20 CCR2 CCR5 CCR6 CCR7 CD163L1 CD244 CD3E CD55 CD9 CD96 CDCA7L CEBPB CELA1 CHAC2 CHAF1A CHI3L2 CHMP7 CHST7 CIP2A CLU CNIH1 COA7 COP1 CPOX CRBN CRIM1 CRYBG3 CSF3R CSRNP1 CX3CR1 CXCR1 CXCR2 CXCR4 CXCR6 CYB5D2 DEDD DENND5A DNAI2 DNAI4 DNAJB1 DPP4 DRC3 DSTN DUSP4 DUSP6 EDEM1 EEF1D EEF2 EGR3 EHBP1L1 EIF5 ELOVL6 EMB EMC3 EMC8 ENC1 F5 FCER1G FCGR3A FCGR3B FCMR FCN1 FCRL3 FGFBP2 FGR FHIT FUBP3 FUCA2 G0S2 GALNT4 GALNT6 GCHFR GDPGP1 GIMAP4 GIMAP7 GLB1L2 GLB1L3 GLIPR1 GMIP GNLY GPA33 GPR141 GRAMD4 GTF2H3 GZMB GZMK H1-3 H1-4 H2BC26 H4C13 H4C4 H4C6 HAMP HAPLN3 HARBI1 HAVCR1 HAVCR2 HBA1 HBA2 HBB HELLS HINFP HIP1 HMGB2 HNRNPLL HPCAL4 HSH2D HSPBAP1 IFIT2 IGF1R IGHMBP2 IKZF2 IL12RB1 IL1R2 IL2 IL23R IL7 IL9R IMP3 INPP4B INSL3 IQSEC1 ITGA1 ITGA4 ITGAM ITGAX ITGB1 ITGB7 JAK3 JAML JUN KATNAL1 KCNJ15 KDM8 KIAA0513 KIF11 KIF27 KLF2 KLF3 KLF7 KLHL3 KLRB1 KLRD1 KLRF1 KLRG1 KLRK1 KRT72 KRT73 KRT86 L3MBTL3 LEF1 LGALS1 LHPP LITAF LMNA LMNB1 LPAR6 LRRC14 LRRC2 LRRC8C LYAR LYZ MAD2L1 MAL MAML2 MAPK7 MBOAT1 MCAM MCTP2 MEGF8 METTL2A MNDA MOB3C MRPL46 MRPS2 MS4A1 MTFMT MYO6 NDC80 NFIA NINL NKG7 NOL3 NOP53 NPR2 NSG1 OASL OLA1 OLR1 OR4D1 OSBPL5 OXSM P2RX5 PABPC1 PAQR8 PARP3 PARP8 PASK PATL2 PDCD2 PDSS2 PFAS PGM1 PIK3AP1 PLCL1 PLD6 PLEK PLP2 PLXND1 POFUT3 POLR1B POMC PPP2R5C PPP2R5D PRCP PRKCA PRRG2 PRSS23 PTMS RAB43 RAP1GAP2 RCBTB2 RESF1 RFPL2 RGS1 RGS9 RIC3 RIN3 RIPOR2 RNF126 RPL11 RPL13 RPL15 RPL18 RPL18A RPL3 RPL4 RPLP0 RPS12 RPS3A RPS5 RPS6 RTKN2 S100A12 S100A8 S100A9 S1PR1 S1PR5 SAMM50 SDC4 SELENOO SELL SEMA4F SETMAR SH3BP5 SH3BP5L SH3TC1 SHISA2 SKP2 SLC1A5 SLC26A11 SLC35C1 SLC3A1 SLC41A2 SNRPB2 SNTB1 SNTB2 SNX18 SNX19 SOAT2 SORL1 SPATS2L SPDYE1 SPINK2 SPP1 SREBF1 SRSF7 SSX2IP ST6GALNAC1 STMN1 STOML2 SULT1B1 SVIL TACO1 TAF4B TANGO6 TCEAL9 TFEB TGFBI THOC5 TIMD4 TKTL1 TM4SF19 TMEM191C TMEM200A TMEM63B TNFSF13B TRAK2 TRIM22 TRMT10A TSHZ1 TSHZ2 TSHZ3 TTC39B TXK TXNL4A TYROBP UBA52 UBE2E1 UBE2F UBXN8 USP11 USP5 VCAN WIZ WNT7A XCL1 YKT6 YRDC ZDHHC3 ZEB2 ZFYVE9 ZNF444 ZNF516 ZNF710 ZSWIM9
Column: mmc2.xlsx-WM_CD4_TRM_vs_B_CD4_TEMRA-hgnc_symbol

Genes (256): ABO ACE ADAM19 ADAM23 ADGRG3 ADPRH ADTRP AGMAT ANK1 ANK3 ANKRD18A ANKRD55 AOAH AQP3 ARHGAP15 ARHGAP8 B3GNT7 B3GNT8 BIRC3 BNC2 C14orf132 C17orf100 CAMK4 CAPG CCL20 CCR2 CCR4 CCR6 CCR7 CCR8 CCR9 CD244 CD28 CD4 CD40LG CD52 CD7 CD80 CD8A CD8B CD8B2 CDO1 CEACAM1 CEP15 CHDH CMC1 CNR2 CORO1B CPNE7 CRISPLD2 CRTAM CST7 CTLA4 CTSW CXCR5 CYSLTR1 DAB2 DENND2D DIP2A DOK3 DTHD1 E2F8 EEF2 EOMES F2R F5 FAAH2 FAM124B FANK1 FCGR3A FHL1 FOXP3 FRMD4B FUT7 FXYD5 FYB1 G0S2 GADD45G GATA6 GLIPR1 GNA15 GPAT3 GPR15 GPR153 GPR183 GPR25 GREM2 GSTK1 GUK1 HNRNPLL HOXC4 HSD11B1 HSPA12A ICA1 IKZF2 IL17A IL1R1 IL1R2 IL2 IL21 IL22 IL26 IL2RA IL33R IL3RA IL6R IL7R INF2 INPP4B ITGAD ITLN1 JAML KIR2DL3 KIR2DL4 KLRC1 KLRC2 KLRC3 KLRC4 KLRD1 KLRF1 KLRG1 KLRK1 LAG3 LANCL3 LDOC1 LILRB1 LIMS1 LIMS2 LRG1 LRRC32 LY96 MAL MAP1A MB21D2 MCAM MEOX1 MYO1H MYO3B NCF4 NEFL NKG7 NOL3 NPDC1 NTN4 P2RY14 PAG1 PCBP3 PCDH1 PDGFRB PECAM1 PI16 PIK3AP1 PIK3IP1 PIM2 PIP4K2A PKIA PLAGL1 PLCG2 PLEKHG5 PLP2 PRF1 PTGDR PTGDR2 PTPN13 RACK1 RAI2 RBPJ RCAN3 RETN RFPL2 RORC RPL10 RPL11 RPL13 RPL13A RPL14 RPL18 RPL18A RPL19 RPL23A RPL29 RPL3 RPL31 RPL32 RPL34 RPL35A RPL36 RPL4 RPL7 RPL8 RPLP0 RPLP1 RPS13 RPS14 RPS15 RPS16 RPS19 RPS23 RPS27A RPS3 RPS4X RPS6 RPS8 RTKN2 S100A11 S1PR5 SAMD12 SAMD3 SARAF SDC4 SELP SEMA3G SERINC5 SETD7 SGCD SH2D1B SLA2 SLAMF1 SLAMF7 SLC40A1 SMCO4 SNX9 SPRY2 ST6GALNAC1 STARD3NL STYK1 SYNE1 TAFA2 TBC1D4 THBS4 TIAM1 TMSB10 TNFRSF25 TNFRSF4 TNIP3 TPO TPT1 TRAT1 TROAP TSC22D3 TSEN54 TSHZ2 TSPAN15 TSPAN18 TTC24 TXNIP VCAM1 VDR VSIG1 WDR86 XCL2 YBX3 ZC2HC1A ZDHHC11B ZDHHC9 ZNF462
Column: mmc2.xlsx-B_CD4_TEM_vs_CD8_TEMRA-original; mmc2.xlsx-B_CD4_TEM_vs_CD8_TEMRA-ensembl_gene_id

Paper: PMC9804143 (part 1 of 7)
